Source: Rummagene, which extracts columns of genes from supplementary tables. Genes are given as human symbols even where the study used another organism, and not in the table's order.

Genes (15): AOX1, CCL18, CD163, CFI, FAM20B, H2AC6, HSP90B1, IDH1, IL18, MS4A4A, NCK1, OAS1, PTPRO, RARRES1, RETN
Column: v1.xml-Table_2-Gene_symbol

Paper: PMC4439004
